Paper: PMC10626433
Gene lists read by software from the paper's tables and supplementary files (Rummagene). Names were converted to human gene symbols, whatever the organism studied; row order is not kept.

Column: EMBR-24-e57758.nxml--Gene
Caption: lipid transport, are the ER membrane VAP‐A and VAP‐B proteins (Di Mattia et al, **2**)  Examples of genetic disorders involving IDR‐containing proteins implicated in nonvesicular transport and MCSVAP‐BVSP13AVPS13BVPS13CVPS13DSNCAMAPTUNC13A
Genes (6): SNCA, MAPT, VPS13D, VPS13B, UNC13A, VPS13C
